Paper: PMC9894241 (part 1 of 4)
Gene lists read by software from the paper's tables and supplementary files (Rummagene). Names were converted to human gene symbols, whatever the organism studied; row order is not kept.

Column: pnas.2211429119.sd10.xlsx-Sheet_1-Unnamed_2; pnas.2211429119.sd09.xlsx-TCGA_LAML_pass2-Unnamed_1; pnas.2211429119.sd09.xlsx-TCGA_LAML_pass1-Unnamed_1; pnas.2211429119.sd09.xlsx-TCGA_LAML_pass1-Unnamed_2; pnas.2211429119.sd09.xlsx-TCGA_LAML_pass1-Unnamed_3; and 16 more
Caption: Dataset S10 (XLSX)  Click here for additional data file
Genes (6): BAG6, C6orf47, CLIC1, GPANK1, MSH5, PRB3

Column: pnas.2211429119.sd03.xlsx-classifier_features-Dataset_S3_Pre-screened_gene_features_for_unsupervised_classification_of_AML
Caption: Dataset S03 (XLSX)  Click here for additional data file
Genes (839): AADAT, AASS, ABCB1, ABO, ACE, ACKR3, ACSM1, ACVRL1, ACY3, ADAMTS1, ADAMTS14, ADAMTS18, ADAMTS2, ADAMTS3, ADAMTS5, ADAMTS7, ADARB2, ADCY2, ADCY6, ADCY9, ADGRB1, ADGRD2, ADGRE1, ADGRG1, ADGRG5, ADGRG6, ADGRL3, ADRA2A, ADRA2C, ADRB1, AEBP1, AFAP1L1, AFDN, AFF3, AGR2, AGXT, AHNAK2, AIF1L, AK4, AK5, AKAP12, ALDH1A1, ALDH2, ALOX15, ALS2CL, AMOTL1, ANGPT1, ANGPT2, ANK3, ANKRD18A, ANKRD18B, ANO5, ANO7, ANXA2, ANXA8, AOC1, APBA1, APCDD1, APOBEC3B, APOL4, APP, ARC, ARHGAP21, ARHGAP22, ARHGAP32, ARHGAP5, ARPIN, ARPP21, ARTN, ASAP2, ASIC1, ASPM, ASS1, ATP10A, ATP9A, AVPR1A, AZU1, BAALC, BACE2, BAMBI, BCAT1, BCL6B, BEND6, BIK, BLNK, BMP3, BMPR1B, BMPR2, C1QTNF4, C1orf21, C2, C2CD4B, C3orf80, C8orf88, CA8, CABLES1, CACHD1, CACNA1H, CACNA2D2, CACNB4, CACNG4, CALCRL, CALN1, CAV1, CAV2, CAVIN1, CAVIN2, CCDC149, CCDC170, CCDC3, CCDC8, CCL1, CCL23, CCN3, CCNA1, CCND1, CCSER1, CD109, CD1C, CD1E, CD200, CD276, CD34, CD36, CD69, CD74, CD9, CD96, CDCP1, CDH2, CDH4, CDH9, CDK15, CDKN2A, CEACAM19, CEBPE, CENPE, CENPF, CERS4, CETP, CFD, CFH, CGREF1, CHIT1, CHRNA6, CHST13, CIITA, CILP2, CLC, CLDN10, CLEC11A, CLEC14A, CLEC2L, CLEC4C, CLGN, CLIP3, CLNK, CLSTN2, CLU, CNNM1, CNRIP1, CNTN1, CNTNAP3, COBLL1, COCH, COL14A1, COL23A1, COL24A1, COL2A1, COL4A2, COL5A1, COL6A3, COL6A5, COLEC12, CPA3, CPED1, CPNE7, CPNE8, CRACD, CREB5, CRIP2, CRISP3, CRISPLD1, CRMP1, CROCC2, CRYBG3, CRYGD, CSF1, CSMD1, CSPG4, CST7, CSTA, CTSG, CTSW, CTTNBP2NL, CUX2, CYP2S1, CYP4F11, CYP4F2, CYP7B1, CYSLTR2, CYTL1, CYYR1, DACH1, DAGLA, DCHS1, DCLK2, DDAH1, DDIT4L, DDO, DEFB1, DLC1, DLGAP2, DLGAP3, DLK1, DMXL2, DNAJC12, DNAJC6, DNTT, DOCK1, DOCK6, DPEP3, DPP10, DPPA4, DPY19L2, DPYSL2, DPYSL3, DSC2, DSG2, DST, DYNLT5, DZIP1, EBF3, EBF4, ECM1, EDIL3, EFCC1, EGF, EGFL7, EHD2, ELANE, ELAPOR2, ELN, ELOVL7, EMID1, EMILIN1, EMP1, ENAH, ENPP2, ENPP3, EPCAM, EPGN, EPHB3, EPS8, EPX, EREG, ESAM, EVC, EVC2, EVPL, F13A1, F2RL1, F3, FAM110B, FAM124A, FAM171A1, FAM171B, FAM81A, FAT1, FBLN1, FBLN2, FBLN5, FBN1, FBN2, FCER1A, FERMT1, FGD5, FGFR1, FGFR2, FLNC, FLT4, FNBP1L, FOLH1, FOXC1, FRMD3, FRMD6, FZD2, FZD3, FZD6, GALNT14, GAS2L3, GATD3, GATM, GBP4, GCSAML, GGT5, GGTA1, GIPC3, GJA1, GJA3, GLI2, GLIS3, GNAI1, GNG11, GOLGA8A, GOLGA8B, GOLGA8M, GPA33, GPC6, GPR12, GPR153, GPR162, GPR183, GPR27, GPR85, GRAMD1B, GRIK5, GSDME, GSTM1, GSTM5, GTSF1, GUCY1A1, GXYLT2, H2AC8, H2BC8, H4C3, HAL, HDAC9, HDC, HDGFL3, HGF, HHIP, HNMT, HNRNPLL, HOMER3, HOPX, HOXA1, HOXA10, HOXA11, HOXA13, HOXA2, HOXA3, HOXA4, HOXA5, HOXA6, HOXA7, HOXA9, HOXB2, HOXB3, HOXB4, HOXB5, HOXB6, HOXB7, HOXB8, HOXB9, HPGD, HPGDS, HS3ST4, HSPA4L, HTR1F, HTRA3, ICA1, ICAM5, IFITM3, IGFBP2, IGFBP4, IGLL1, IGSF10, IGSF9B, IKZF2, IL12RB2, IL17RE, IL2RA, IL33R, IL5RA, ILDR2, INAVA, INPP4B, INPP5J, INTU, IQSEC3, IRX1, IRX3, IRX5, IRX6, ITGA2, ITGA9, ITGAV, ITGB8, JAG1, JAKMIP2, JCAD, JHY, KCNK17, KCNK5, KHDRBS3, KIF16B, KIF17, KIF26B, KIRREL1, KLF5, KLHL33, KLRG2, KRT17, KRT18, KRT23, KRT8, KYNU, L3MBTL4, LAMA3, LAMB2, LAMC1, LAMC3, LAMP5, LAPTM4B, LDLRAD2, LDLRAD3, LGALS1, LGALS12, LGALS3BP, LGR4, LGSN, LHFPL6, LHX6, LIFR, LIN7A, LIPC, LMNA, LOC102724594, LOX, LOXL1, LOXL4, LPAR1, LPAR6, LPL, LPO, LRATD1, LTBP1, LTK, LUM, MACC1, MACROD2, MACROH2A2, MALRD1, MAMDC2, MAP1A, MAP3K20, MAP7, MARCKS, MARVELD1, MDFI, MDGA1, ME1, MECOM, MED12L, MEGF10, MEIS1, MEST, MEX3A, MEX3B, MFAP4, MICU3, MKRN3, MLLT3, MME, MMP14, MMP15, MMP17, MMP19, MMP2, MMP28, MMRN1, MN1, MPL, MPO, MPV17L, MRAS, MRC1, MREG, MS4A2, MS4A3, MSLN, MUC19, MYBPH, MYCN, MYEF2, MYL9, MYO18B, MYO1B, MYO5C, MYO7B, NAALADL1, NAMPT, NAV1, NAV3, NBEA, NBL1, NCAM1, NDN, NDST3, NECAB1, NEFH, NEGR1, NEK10, NEO1, NETO1, NEURL1B, NEXN, NHERF2, NID1, NKAIN2, NKD2, NOG, NOTCH3, NPDC1, NPR3, NPTX1, NPTX2, NPW, NR5A1, NR6A1, NRG4, NRXN2, NT5E, NTNG2, NTRK1, NTSR1, NYNRIN, OBSL1, OCLN, OLIG1, OLIG2, OTOF, P2RY14, P2RY2, P3H3, PACSIN1, PALD1, PALM, PAQR5, PARD3, PAWR, PAX5, PAX8, PBX3, PCBP3, PCCA, PCDH15, PCDH9, PCDHGB2, PCOLCE2, PDE3A, PDGFD, PDLIM1, PDZD7, PEAR1, PHACTR3, PHGDH, PHLDA1, PI15, PIEZO2, PKIA, PKP2, PLAAT3, PLAAT5, PLCB4, PLCH1, PLCL1, PLD4, PLEKHA6, PLPP7, PLPPR3, PLS1, PMP22, PODXL2, POGLUT2, POMC, POU4F1, PPARG, PPARGC1A, PPP1R27, PPP1R9A, PRAME, PRDM16, PREX2, PRG3, PRICKLE1, PRKAR2B, PRKCA, PRODH, PROK2, PROM1, PRR15, PRR16, PRRT4, PRSS21, PRTFDC1, PRTN3, PRXL2A, PSD3, PTCH1, PTGDR2, PTGDS, PTGER3, PTGES, PTGFRN, PTGIR, PTH2R, PTK2, PTP4A3, PTPN14, PTPN20, PTPRD, PTPRG, PTPRH, PTPRM, PTPRN2, PTPRS, PTX4, PWP2, PXDN, PYHIN1, RAB27B, RAB34, RAB7B, RAMP1, RANBP17, RASAL2, RASSF8, RBFOX2, RBFOX3, RBPMS, RBPMS2, RETREG1, RFPL4A, RFX8, RHBDF1, RHEX, RHOBTB1, RHPN1, RNF212, RNF217, ROBO1, ROBO3, ROBO4, RUNX1T1, RUSC2, RXFP1, S100A10, S100A16, S100B, SALL4, SAMD11, SAMD12, SCARA3, SCD, SCD5, SCHIP1, SCN2A, SCN8A, SCN9A, SCRN1, SCUBE1, SDC4, SDK1, SDK2, SELENOP, SELP, SEMA3C, SERPINE1, SERPINE2, SERPING1, SETBP1, SEZ6L, SH3BGRL2, SH3BP4, SH3TC2, SHANK1, SHANK3, SHD, SIGLEC12, SIGLEC14, SIPA1L2, SIX3, SKIDA1, SLAIN1, SLC16A1, SLC16A9, SLC22A15, SLC24A3, SLC27A6, SLC2A10, SLC35G1, SLC40A1, SLC4A3, SLC52A3, SLC7A11, SLC7A2, SLC8A3, SLCO5A1, SMO, SNCAIP, SOCS2, SORCS1, SORCS2, SPAG6, SPARC, SPATA6, SPATS2L, SPINK2, SPNS3, SPOCK3, SPON1, SPP1, SPRED1, SPRY1, SPRY4, SPTBN2, SPTLC3, SRGAP3, SSC5D, ST18, ST6GALNAC1, ST8SIA6, STAB1, STK32B, STK33, STON2, STOX2, STXBP1, STYXL2, SUCLG2, SUCNR1, SULT1C4, SV2B, SVOPL, SYCP2L, TANC1, TBXA2R, TCN2, TDRD9, TEAD4, TFCP2L1, TFPI, TGM5, THNSL2, THSD7A, TIE1, TIFAB, TIMP3, TLCD5, TLR4, TM4SF1, TMEM121B, TMEM163, TMEM273, TMEM51, TMEM52B, TMIGD2, TMTC2, TNFRSF11A, TNFRSF19, TNFRSF4, TNN, TNS3, TOM1L1, TP63, TPBG, TPO, TPPP3, TPSAB1, TPSB2, TPSD1, TRAT1, TREML4, TRH, TRIM71, TRMT9B, TSHZ3, TSKS, TSLP, TSPAN2, TSPAN9, TSPYL5, TTLL6, TTLL7, TUBB6, TUSC1, UGGT2, UGT2B11, UGT2B28, UGT3A2, UMODL1, UNC13B, UNCX, USP44, UTS2, VANGL2, VEGFA, VLDLR, VPREB1, VPS13A, VSTM4, VWA1, VWF, WDFY3, WDR17, WDR86, WFDC1, WIPF3, WNT7B, WT1, WWC2, ZBED2, ZC3H12C, ZDHHC11B, ZFP57, ZG16B, ZNF112, ZNF135, ZNF229, ZNF257, ZNF334, ZNF385C, ZNF385D, ZNF418, ZNF462, ZNF521, ZNF595, ZNF608, ZNF626, ZNF662, ZNF667, ZNF704, ZNF727, ZNF793, ZNF804A, ZNF827, ZNF90

Column: pnas.2211429119.sd02.xlsx-snv_indel-Unnamed_5
Caption: Dataset S02 (XLSX)  Click here for additional data file
Genes (104): ABL1, ALK, ANKRD26, ARID1A, ARID1B, ARID2, ARID5B, ASXL1, ASXL2, ASXL3, BCOR, BCORL1, BICRA, BRAF, BRCA1, BRCA2, CALR, CBL, CCND2, CDKN2A, CDKN2B, CEBPA, CEBPE, CREBBP, CSF3R, CSMD1, CTCF, DDX41, DHX15, DNM2, DNMT3A, DPF1, DPF2, EP300, ERBB3, ERG, ETNK1, ETV6, EZH2, FAT1, FBXW7, FLT3, GATA1, GATA2, GATA3, IDH1, IDH2, IKZF1, IL7R, IRF4, JAK1, JAK2, JAK3, KANSL1, KDM6A, KIT, KMT2A, KMT2B, KMT2C, KMT2D, KRAS, MAP2K1, MECOM, MEF2D, MPL, MYC, NF1, NFKBIE, NOTCH1, NOTCH2, NPM1, NRAS, PBRM1, PDGFRB, PHF6, PML, PPM1D, PTEN, PTPN11, RAD21, RB1, RUNX1, SETBP1, SETD2, SF3B1, SH2B3, SMARCA2, SMC1A, SMC2, SMC3, SOS1, SRSF2, SSTR5, STAG2, STAT5B, STAT6, SUZ12, TET2, TP53, U2AF1, UNC13D, WT1, ZBTB7A, ZRSR2

Column: pnas.2211429119.sd06.xlsx-Sheet1-Dataset_S6_DISCOVER-based_test_for_mutually_exclusive_and_co-occurrence_analysis
Caption: Dataset S06 (XLSX)  Click here for additional data file
Genes (25): BAG6, BCORL1, C6orf47, CLIC1, DNMT3A, FLT3, GATA2, GPANK1, IDH1, IDH2, JAK3, KIT, KRAS, MSH5, NPM1, PHF6, PPM1D, PRB3, PTPN11, RUNX1, SRSF2, TET2, TP53, U2AF1, WT1

Column: pnas.2211429119.sd06.xlsx-Sheet1-Unnamed_1
Caption: Dataset S06 (XLSX)  Click here for additional data file
Genes (34): ASXL1, ASXL2, BAG6, BCOR, C6orf47, CEBPA, CLIC1, CSF3R, DHX15, DNMT3A, DPF2, ETV6, EZH2, FLT3, GATA2, GPANK1, IDH1, IDH2, IKZF1, JAK3, KIT, KRAS, MSH5, NPM1, NRAS, PHF6, PRB3, PTPN11, RUNX1, SF3B1, SRSF2, TET2, TP53, WT1

Column: pnas.2211429119.sd05.xlsx-G1_REST-Dataset_S5_Differentially_expressed_genes_in_G1-G8
Caption: Dataset S05 (XLSX)  Click here for additional data file
Genes (1744): AADAT, ABCA1, ABCA3, ABCA5, ABCA6, ABCB1, ABCB11, ABCC3, ABCC4, ABCC6, ABLIM3, ABO, ABTB3, ACKR3, ACOT9, ACP3, ACSM1, ACSM3, ACSS3, ACTN1, ACTR3C, ACVR2B, ACVRL1, ACY3, ADAM28, ADAMDEC1, ADAMTS1, ADAMTS15, ADAMTS18, ADAMTS2, ADAMTS6, ADAP2, ADCY2, ADCY3, ADCY6, ADD3, ADGRD1, ADGRD2, ADGRE1, ADGRE3, ADGRG6, ADGRL3, ADM, ADM2, ADPRHL1, ADRB1, ADRB2, AFAP1L2, AFF2, AFF3, AGAP9, AGR2, AGRN, AHNAK2, AHR, AIF1L, AIG1, AJAP1, AJM1, AK4, AKAP12, AKAP7, AKAP9, AKR1B1, AKR1C3, ALCAM, ALDH1A1, ALDH1A3, ALDH1L2, ALG5, ALKBH7, ALOX15B, ALOX5, ALOX5AP, ALPL, ALS2CL, AMER1, AMIGO1, AMOT, AMOTL1, ANGPT1, ANGPT2, ANGPTL4, ANKFY1, ANKRD13D, ANKRD18A, ANKRD18B, ANKRD35, ANO5, ANO6, ANO7, ANPEP, ANXA1, ANXA2, ANXA3, ANXA4, ANXA8, ANXA8L1, AOC1, AP1S2, APBB1IP, APBB2, APOBEC3H, APOC2, APOL3, AQP3, AQP9, AR, ARAP3, AREG, ARG1, ARHGAP10, ARHGAP21, ARHGAP22, ARHGAP33, ARHGAP4, ARHGAP5, ARHGAP6, ARHGEF10L, ARHGEF12, ARHGEF28, ARID5B, ARL4D, ARMC5, ARMCX1, ARMH1, ARSA, ARSL, ASCL2, ASIC1, ASNS, ASPG, ASS1, ASTN1, ATF3, ATF4, ATN1, ATP10A, ATP12A, ATP23, ATP2C2, ATP6V0E2, ATP8A1, ATP8A2, ATP9A, ATXN1, AUTS2, AVPR1A, AVPR1B, AVPR2, AZGP1, AZI2, AZU1, B3GNT7, B3GNT8, B4GALT2, B4GALT6, BAALC, BAIAP2, BAMBI, BASP1, BCAT1, BCL2A1, BCL2L10, BEGAIN, BEND4, BEND6, BEST2, BEX1, BHLHE23, BIK, BLNK, BMAL2, BMP3, BMP4, BNC2, BPI, BRINP2, BTN2A2, BTNL8, BTNL9, C10orf105, C11orf96, C12orf57, C12orf75, C19orf81, C1QA, C1QB, C1QC, C1QTNF4, C1RL, C1orf115, C1orf53, C3orf80, C4BPA, C8orf88, C9orf43, CA13, CA4, CABLES1, CACHD1, CACNA1A, CACNB1, CACNB3, CACNB4, CALCRL, CALN1, CALR, CAMK1D, CAMKK1, CAMKV, CAMP, CAPG, CARMIL1, CARNS1, CASP5, CATSPER1, CAV2, CAVIN2, CBL, CBX4, CCDC106, CCDC107, CCDC112, CCDC136, CCDC149, CCDC175, CCDC62, CCDC9B, CCL23, CCL24, CCL28, CCN3, CCNA1, CCNJL, CCR2, CCR3, CCR5, CCSER1, CD109, CD14, CD151, CD163, CD163L1, CD177, CD180, CD1C, CD1D, CD1E, CD200, CD209, CD24, CD248, CD276, CD300A, CD300C, CD300E, CD300LB, CD300LF, CD320, CD34, CD36, CD3D, CD74, CD84, CD86, CD9, CD96, CDC14B, CDC42BPA, CDC42EP3, CDC42EP4, CDCP1, CDH15, CDH23, CDH24, CDH26, CDH9, CDK14, CDK18, CDK2AP2, CDKL5, CDKN1C, CDKN2A, CDON, CEACAM1, CEACAM19, CEACAM21, CEACAM3, CEACAM6, CEACAM8, CEBPA, CEBPE, CELA1, CELSR1, CERCAM, CERS4, CETN2, CETP, CFAP46, CFAP74, CFD, CHAT, CHD5, CHD7, CHGB, CHI3L1, CHPF, CHRDL1, CHRM5, CHRNA10, CHRNA6, CHRNB1, CHRNE, CHST13, CHST15, CHST7, CIITA, CILP2, CIMIP2A, CIROZ, CITED2, CITED4, CLCF1, CLCN1, CLCN5, CLDN10, CLDN12, CLEC10A, CLEC11A, CLEC2B, CLEC2L, CLEC4A, CLEC4D, CLEC4E, CLEC5A, CLEC7A, CLIC3, CLIP4, CLMN, CLNK, CLSTN2, CLTCL1, CLU, CMTM2, CMTM5, CNIH3, CNKSR2, CNKSR3, CNNM1, CNRIP1, CNST, CNTN1, COCH, COL14A1, COL17A1, COL23A1, COL24A1, COL25A1, COL2A1, COL4A2, COL4A5, COL8A2, COL9A3, COLGALT2, COMT, CORO2A, CORO2B, COX15, CPA3, CPA6, CPAMD8, CPED1, CPM, CPNE8, CPXM1, CRACD, CRACDL, CRACR2B, CRELD2, CRISP3, CRISPLD1, CRISPLD2, CROCC2, CRYGD, CSF3R, CSRP2, CST3, CST7, CSTA, CTH, CTSF, CTSG, CTSS, CTSW, CTTNBP2NL, CUEDC1, CUX2, CX3CR1, CXCL10, CXCL12, CXCL16, CXCL3, CXCL8, CYP1B1, CYP27A1, CYP2C8, CYP2E1, CYP2U1, CYP4F11, CYP7B1, CYSTM1, CYTH4, CYTL1, DAB2, DAGLA, DAPK1, DAPK2, DBNDD1, DCHS1, DCLK2, DDAH1, DDIT3, DDIT4L, DEFA3, DEFA4, DEFB1, DENND10, DENND6B, DEPP1, DEPTOR, DERL3, DEXI, DGCR6, DHCR24, DHCR7, DHRS7, DHRS9, DHTKD1, DIRAS3, DISP2, DKK2, DLC1, DLG5, DLGAP1, DLK1, DLL1, DLL3, DLL4, DLX2, DMD, DMXL2, DNAJB1, DNAJB11, DNAJB9, DNAJC12, DNAJC5B, DNASE2, DNM3, DNMBP, DNMT3B, DNTT, DOC2A, DOC2B, DOCK1, DPM3, DPY19L2, DPYD, DPYSL3, DRC4, DSC2, DTNA, DTX4, DUSP15, DUSP6, DYNLT5, EBF3, EBF4, ECE1, ECHDC2, EDN3, EFEMP2, EFNA1, EFNB3, EGF, EGR1, EHD3, ELANE, ELL3, ELOVL3, ELOVL6, ELOVL7, EMID1, EMILIN1, EMILIN2, ENDOD1, ENG, ENPP3, ENPP4, EPB41L2, EPB41L3, EPCAM, EPGN, EPHB2, EPHX1, EPOP, EPS8, EPSTI1, EPX, EREG, ERRFI1, ETS2, ETV2, EVPL, EXOC3L2, F10, F2, F2R, F2RL1, F2RL3, F3, FAM114A1, FAM124B, FAM180B, FAM43A, FAM81A, FANCF, FBLN1, FBLN5, FBN1, FBN2, FBXL6, FBXO10, FCGR3B, FCGRT, FDX1, FER1L6, FERMT1, FGD2, FGD4, FGD6, FGF13, FGFR1, FGFR3, FGFRL1, FGL2, FGR, FHL1, FICD, FKBP10, FKBP9, FLNB, FLOT1, FMNL2, FMO5, FN1, FNDC10, FNDC3B, FOLR2, FOS, FOSB, FOSL1, FOXC1, FPR3, FRMD3, FRMD6, FRRS1, FSCN1, FST, FSTL1, FZD2, FZD6, FZD7, GABARAPL1, GABRD, GABRE, GADD45B, GADD45G, GALNS, GALNT14, GALNT3, GALR3, GAREM1, GARNL3, GASK1A, GASK1B, GATM, GBP1, GBP4, GCAT, GCSAM, GDPD1, GFI1, GFRA2, GFRA3, GIMAP2, GIMAP6, GIMAP8, GIPC3, GJA3, GJB2, GJC1, GLIS3, GLMP, GLT1D1, GLUL, GLYATL1, GMPPB, GNA11, GNAI1, GNG11, GOLGA4, GOLGA6L7, GOLGA8A, GOLGA8B, GOLM1, GPA33, GPAT3, GPBAR1, GPC6, GPI, GPM6B, GPR153, GPR173, GPR85, GPT2, GPX3, GRAMD1B, GRAP, GRB10, GRID1, GRIK3, GRIP1, GRK1, GRN, GRTP1, GSG1, GSG1L, GSTA4, GTF2IRD1, GUCY1A1, GUCY1B1, GVQW3, GXYLT2, GZMM, H1-0, H1-2, H1-3, H2AC11, H2AC6, H2AX, H2BC5, H2BC7, H3C10, H3C6, H4C8, HAL, HAVCR2, HBEGF, HBM, HCAR2, HCST, HDAC9, HDC, HDHD5, HERPUD1, HES6, HESX1, HFE, HGF, HIP1, HK3, HLA-A, HLA-DMA, HLA-DMB, HLA-DOA, HLA-DPA1, HLA-DPB1, HLA-DQA1, HLA-DQA2, HLA-DQB1, HLA-DQB2, HLA-DRA, HLA-DRB1, HLA-DRB5, HLX, HMCN1, HMGN5, HNMT, HNRNPLL, HOMER2, HOMER3, HORMAD1, HOXA1, HOXA10, HOXA11, HOXA2, HOXA3, HOXA4, HOXA5, HOXA6, HOXA7, HOXA9, HOXB2, HOXB3, HOXB4, HOXB5, HOXB6, HOXB7, HOXB8, HOXB9, HPGD, HPGDS, HRH2, HRH4, HSD11B1L, HSD3B7, HSP90B1, HSPA1A, HSPA1B, HSPA2, HSPA4L, HSPA5, HTATIP2, HTR1F, HTR3B, HTR7, HTRA3, HTRA4, HYAL3, HYOU1, ID1, ID2, IDUA, IER3, IER5L, IFI27L2, IFI44L, IFIT1, IFIT5, IFNG, IGDCC4, IGF1R, IGF2BP2, IGF2R, IGFBP2, IGFBP4, IGFBP7, IGFLR1, IGLL1, IGLON5, IGSF10, IGSF6, IGSF9B, IKZF2, IL12RB1, IL15RA, IL17RA, IL17RC, IL17RE, IL1B, IL1R1, IL1RN, IL2RA, IL2RG, IL31RA, IL33R, IL4I1, ILDR2, INAFM1, INHBA, INPP4B, INTU, IRAK2, IRF5, IRF8, IRS2, IRX1, IRX3, IRX5, ITGA1, ITGA2, ITGA9, ITGAL, ITGAX, ITGB3, ITGB5, ITGB6, ITM2A, ITM2C, ITPR1, IVNS1ABP, JAG1, JAM3, JAML, JDP2, JPH4, JUN, KALRN, KBTBD11, KCNE1, KCNE5, KCNJ11, KCNJ15, KCNK5, KCNMB1, KCNMB4, KCTD12, KCTD17, KCTD7, KHDC1, KIAA0040, KIAA0513, KIAA1217, KIF13B, KIF17, KIF1B, KIF26A, KIF3C, KIRREL1, KIRREL3, KITLG, KLHDC7B, KLHDC8B, KLHL13, KLHL17, KLHL21, KLHL25, KLHL33, KLHL6, KLLN, KRABD2, KRABD3, KRT16, KRT17, KRT18, KRT8, KYNU, L3MBTL4, LAMA3, LAMB2, LAMC1, LAMC3, LAMP5, LAPTM4B, LARP1B, LAX1, LCA5, LCN2, LCNL1, LDLRAD2, LDLRAD3, LEP, LGALS12, LGALS2, LGALS4, LGALS9, LGALSL, LGR4, LGSN, LHFPL6, LILRA1, LILRA5, LILRA6, LILRB1, LILRB2, LILRB3, LILRB4, LILRB5, LIN7A, LIN7B, LIPA, LIPC, LIPN, LLGL2, LMAN2, LMTK3, LONRF3, LOX, LOXHD1, LOXL1, LOXL4, LPAR1, LPAR4, LPAR6, LPIN1, LPL, LPO, LRFN3, LRFN4, LRMDA, LRP1, LRP2, LRP3, LRP4, LRP6, LRRC38, LRRC61, LRRC8B, LRRK1, LRRK2, LRRN1, LSP1, LTC4S, LTF, LTK, LY75, LY86, LY96, LYN, LYST, LZTS3, M1AP, MACROH2A2, MAD2L2, MAEL, MAFB, MAGI2, MAGI3, MAMDC2, MAMDC4, MANF, MANSC1, MAP2K6, MAP7, MARCHF1, MARCKS, MARCO, MARS2, MAS1, MAST4, MATCAP2, MCAM, MCRIP1, MDFIC, ME3, MED12L, MEF2C, MEFV, MEGF10, MEGF6, MEIS1, MEIS2, METRN, METRNL, MFAP4, MFSD6, MGMT, MGST1, MICALL2, MID2, MIF4GD, MISO1, MLC1, MLNR, MME, MMP14, MMP15, MMP19, MMP2, MMP28, MMP7, MMP8, MMP9, MMRN1, MN1, MNAT1, MNDA, MNMIP1, MOB3B, MPEG1, MPL, MPO, MPP2, MPV17L, MPZ, MPZL2, MRAS, MRC1, MRC2, MREG, MRGPRE, MRGPRF, MROH6, MS4A2, MS4A3, MS4A4A, MS4A4E, MS4A6A, MSLN, MSR1, MSRB1, MST1, MT1E, MT1F, MT1G, MT1X, MT2A, MTA3, MTARC1, MTARC2, MTCL1, MTLN, MTMR11, MTURN, MUC19, MUC5B, MUC6, MVB12B, MX1, MXRA7, MYBPH, MYCL, MYCN, MYDGF, MYEF2, MYF6, MYL11, MYL9, MYLK, MYO10, MYO18B, MYO1E, MYOF, MYRF, MYRIP, MYT1L, NAALADL1, NAB2, NANOS1, NAP1L2, NAV3, NBPF14, NBPF3, NCALD, NCAM1, NCF1, NCR3LG1, NDFIP1, NDFIP2, NDRG1, NDRG2, NDST2, NDST3, NDUFB9, NECAB1, NECTIN1, NECTIN2, NEK10, NETO1, NETO2, NEXN, NFAM1, NFE2L3, NHERF2, NICOL1, NIPAL4, NKD1, NKD2, NKG7, NKX2-3, NKX3-1, NKX3-2, NLGN1, NLRC4, NLRP12, NMB, NME8, NNMT, NOCT, NOG, NOP2, NOTCH2, NOTCH3, NPR3, NR4A2, NR4A3, NR5A1, NRIP1, NRIP3, NRP2, NRXN2, NRXN3, NT5DC2, NTNG2, NTRK3, NUCB2, NUDT10, NUP210, NXNL2, OAS1, OAS2, OAS3, OBSL1, OCIAD2, OCLN, ODAD1, ODAD2, OGDHL, OLFM4, OLFML2B, OLIG1, OLIG2, OLR1, OPHN1, OPRD1, OR10H1, OR2L13, OR2L2, OR9A4, ORAI1, ORM1, OSBPL5, OSCAR, OSM, OTOF, P2RX6, P2RX7, P2RY1, P2RY12, P2RY13, P2RY14, P2RY2, P3H3, P4HA2, P4HB, PABPN1L, PACSIN1, PAK1, PALM, PAM, PAM16, PANK1, PANX1, PAPLN, PAPSS2, PAQR5, PARD6G, PARP14, PARVB, PBX3, PBX4, PC, PCBP3, PCBP4, PCDHB13, PCDHB14, PCDHGA10, PCDHGA11, PCDHGA6, PCDHGB2, PCDHGB3, PCDHGB7, PCNX2, PCOLCE, PCSK4, PCSK6, PDE3A, PDE3B, PDE4D, PDE4DIP, PDE7B, PDGFA, PDIA3, PDIA4, PDIA5, PDIA6, PDK4, PDLIM1, PDLIM5, PDPN, PDZD2, PDZRN3, PEAR1, PECAM1, PER1, PF4, PFKFB2, PFKFB3, PGBD5, PGF, PGGHG, PGLYRP1, PGM1, PHACTR1, PHACTR3, PHF13, PHGDH, PHKA1, PHLDA1, PHLDB3, PHYHD1, PIEZO2, PKIB, PLA2G2C, PLA2G4A, PLA2G4C, PLAAT3, PLAAT5, PLAU, PLAUR, PLBD1, PLCB2, PLCB4, PLCL2, PLD4, PLEKHA6, PLEKHF1, PLEKHG3, PLEKHG6, PLIN2, PLOD3, PLPPR3, PLXDC2, PLXNA1, PLXNA3, PLXNB1, PLXNB2, PNCK, PODXL2, POMC, POSTN, POU2F2, POU4F1, PPA1, PPARG, PPBP, PPFIA4, PPIB, PPM1L, PPP1R13B, PPP1R18, PPP1R27, PPP1R9A, PRAM1, PRDM16, PRDX4, PRG3, PRICKLE1, PRKAR2B, PRKDC, PRKN, PRLR, PRODH, PROM1, PRR15, PRR36, PRRG1, PRRT4, PRSS12, PRSS3, PRSS57, PRTN3, PRX, PSD3, PSTPIP1, PTCH1, PTCRA, PTGDS, PTGER1, PTGER3, PTGIR, PTGR1, PTGS1, PTK2, PTP4A3, PTPN13, PTPN22, PTPRD, PTPRG, PTPRN2, PTPRO, PTX4, PURG, PVR, PXDN, PXK, PXN, PYCR1, QPCT, QPCTL, RAB13, RAB20, RAB27B, RAB31, RAB32, RAB37, RAB39B, RAB3C, RAB42, RAB43, RAB44, RAB5B, RAC3, RAET1E, RAET1G, RAG1, RANBP17, RASAL2, RASD1, RASD2, RASGEF1B, RASL10A, RASL12, RASSF8, RBFOX3, RBM47, RBPMS, RBPMS2, REEP5, REEP6, RETN, RETREG1, RFLNA, RFX8, RGCC, RGL4, RGMA, RGS10, RGS16, RGS9BP, RHBDL1, RHOB, RHOBTB1, RHOBTB2, RILPL1, RIN1, RIPOR2, RMDN2, RND1, RNF144B, RNF145, RNF213, RNH1, ROBO3, ROBO4, ROGDI, ROPN1L, RPGR, RPH3A, RSPH1, RTL1, RTL8A, RTL8B, RTL8C, RTN4R, RTP4, RXFP1, S100A10, S100A11, S100A12, S100A16, S100A8, S100A9, S100B, S100P, S1PR3, SACK1G, SACK1H, SAG, SAMD11, SAMHD1, SAP30, SAXO5, SBF2, SCART1, SCD5, SCHIP1, SCIMP, SCML2, SCN2A, SCN9A, SCNN1D, SCRN1, SCX, SDC3, SDC4, SDF2L1, SDK1, SEC11C, SECTM1, SELENOS, SELL, SELP, SEMA3G, SEMA4A, SEMA4C, SEMA6B, SEPTIN11, SEPTIN5, SERINC5, SERPINA1, SERPINB10, SERPINB6, SERPINB8, SERPINB9, SERPINE1, SERPING1, SERPINI2, SERTAD1, SERTM2, SESTD1, SETD7, SEZ6L, SFRP1, SGMS2, SH2D4A, SH3BGRL2, SH3TC2, SHANK1, SHD, SHH, SHISA2, SHOX2, SHROOM1, SHROOM4, SHTN1, SIDT1, SIGLEC1, SIGLEC11, SIGLEC9, SIK1, SIMC1, SIX3, SIX4, SKAP2, SKIDA1, SKIL, SLC13A5, SLC15A3, SLC16A2, SLC16A9, SLC17A9, SLC1A4, SLC22A15, SLC22A16, SLC22A31, SLC22A4, SLC24A3, SLC25A10, SLC25A42, SLC26A8, SLC26A9, SLC27A3, SLC28A3, SLC29A4, SLC2A10, SLC2A4RG, SLC35G2, SLC35H1, SLC37A1, SLC37A2, SLC38A1, SLC38A3, SLC39A11, SLC44A3, SLC49A3, SLC4A3, SLC4A7, SLC52A2, SLC52A3, SLC5A10, SLC75A1, SLC7A10, SLC7A5, SLC7A7, SLC7A8, SLC8A1, SLC8A3, SLC9A3, SLC9A7, SLC9A9, SLCO2A1, SLFN13, SLIT1, SLITRK4, SLITRK5, SLPI, SMAD7, SMARCA1, SMARCD3, SMC5, SMCO4, SMIM10, SMO, SNAI1, SNRPN, SNX21, SOCS1, SOCS2, SOD2, SORCS1, SORT1, SOX4, SPAG16, SPAG4, SPAG6, SPATA18, SPATA31H1, SPATC1, SPECC1, SPEG, SPINK8, SPINT1, SPMIP8, SPNS2, SPOCK1, SPON1, SPPL2B, SPRED1, SPRY1, SPRY2, SRC, SRD5A1, SRGN, SRSF8, SSR4, SSTR2, ST14, ST18, ST3GAL4, ST3GAL6, ST6GAL1, ST8SIA6, STAB1, STAP1, STAR, STARD13, STEAP4, STK17A, STON2, STOX2, STXBP1, STYK1, STYXL2, SV2A, SYCP2, SYDE1, SYTL4, TAF13, TAFA5, TAMALIN, TARM1, TBC1D24, TBX1, TBXA2R, TCEA3, TCEAL3, TCF15, TCF4, TCN2, TDRD5, TDRD9, TEKT2, TENT5B, TENT5C, TESC, TESPA1, TET1, TEX15, TFCP2L1, TFPI, TGFA, TGFBI, TGM5, THBD, THBS1, THBS4, THSD7A, TIFAB, TIMD4, TIMP1, TIPE3, TLCD3B, TLCD5, TLE1, TLR3, TLR5, TLR6, TLR7, TLR8, TM4SF1, TM6SF1, TMC4, TMEM121B, TMEM125, TMEM163, TMEM176A, TMEM176B, TMEM184B, TMEM216, TMEM255B, TMEM268, TMEM273, TMEM45A, TMEM51, TMEM52, TMEM52B, TMEM53, TMEM87A, TMPRSS9, TMT1B, TMTC2, TNF, TNFRSF11A, TNFRSF12A, TNFRSF18, TNFRSF19, TNFRSF1B, TNFRSF25, TNFRSF4, TNFSF15, TNFSF4, TNNI2, TNS3, TOB1, TOX, TOX2, TP53INP1, TP63, TP73, TPBG, TPM2, TPPP3, TPSB2, TREM1, TREML1, TRERF1, TRIB3, TRIM36, TRIM9, TRMT9B, TRPM4, TRPM6, TRPS1, TSC22D1, TSHZ3, TSKS, TSPAN7, TSPOAP1, TSPYL2, TTC12, TTC24, TTC9, TTLL6, TTLL7, TTYH2, TTYH3, TUBA4A, TUBB1, TUBB3, TUBB4A, TUBB4B, TUBB6, TUSC1, TXNDC5, UAP1, UBASH3B, UBE2S, UBTD1, UCHL1, UGT2B28, UGT3A2, ULBP2, ULK2, UNCX, UPB1, UROC1, UST, UTF1, VASH1, VASN, VAT1, VCAN, VCL, VDR, VEGFA, VEGFB, VENTX, VEPH1, VIPR2, VKORC1, VLDLR, VNN1, VNN2, VSTM1, VWA1, VWA5A, VWF, WDFY3, WDR49, WDR86, WFIKKN1, WLS, WNT1, WNT11, WT1, WWC2, XAF1, XBP1, XIRP2, XYLB, YIPF2, ZBED3, ZBTB37, ZBTB46, ZBTB7C, ZC3H12A, ZEB1, ZFYVE28, ZFYVE9, ZHX3, ZMIZ1, ZMYND10, ZNF107, ZNF14, ZNF256, ZNF257, ZNF385A, ZNF385B, ZNF385C, ZNF418, ZNF438, ZNF486, ZNF492, ZNF502, ZNF521, ZNF541, ZNF594, ZNF595, ZNF608, ZNF626, ZNF667, ZNF697, ZNF704, ZNF711, ZNF77, ZNF784, ZNF792, ZNF827, ZNF853, ZNF862, ZNF90, ZNF98
